Paper: PMC6034313
Source: Rummagene, which extracts columns of genes from supplementary tables. Genes are given as human symbols even where the study used another organism, and not in the table's order.

Column: 40880_2018_315_MOESM2_ESM.xlsx-Ratio_Data-Unnamed_1
Caption: growth regulation by DDIT4, we utilized phospho-array assays that detect 131 phosphorylation sites in 1**2**  Additional file 2: Table S1. The effect of DDIT4-knockdown on phosphorylation of signal protein
Genes (90): AKT1, AKT2, BAD, BCL2, BCL2L1, BRCA1, CAMK2A, CASP3, CASP9, CAV1, CDC25A, CDC25C, CDK1, CDK2, CDKN1A, CDKN1B, CHEK1, CHEK2, CHUK, CREB1, CRK, CTNNB1, EEF2K, EGFR, EIF2S1, EIF4E, EIF4EBP1, ELK1, ERBB2, ESR1, FGFR1, FOXO1, GSK3A, GSK3B, H2AX, HDAC8, HSF1, HSP90AB1, HSPB1, ICAM1, IGF1R, ITGB3, JAK1, JAK2, JUN, JUNB, JUND, KDR, KIT, KRT18, MAP2K1, MAP2K2, MAP2K3, MAPK14, MAPK15, MAPK6, MAPT, MDM2, MET, MTOR, MYC, NFKB1, NFKBIA, NFKBIE, NTRK2, PDGFRB, PDPK1, PIK3R1, PRKAA1, PTEN, PTK2, PTK2B, PTPN11, RAC1, RAF1, RB1, REL, RELA, RPS6KA5, RPS6KB1, SHC1, SRC, STAT1, STAT3, STAT4, STAT5A, STAT6, TP53, TYK2, YWHAZ
